Paper: PMC8249458
Gene lists read by software from the paper's tables and supplementary files (Rummagene). Names were converted to human gene symbols, whatever the organism studied; row order is not kept.

Column: 42003_2021_2364_MOESM3_ESM.xlsx-Fig1F-Figure_1F_EV_and_WC_makers
Caption: Proteomics and immunopeptidomics raw data have been deposited to ProteomeXchange Consortium via the PRIDE repository7**1**  Supplementary Data 1
Genes (27): RAB11FIP1, HSP90AB1, RAB5C, RAB14, RAB1A, ANXA5, RAB10, CD9, ANXA11, ITGA4, RAB7A, ITGAL, ITGB1, RAB8B, ANXA7, ANXA1, RAB3GAP1, RAB35, ITGB7, ANXA6, RAB1B, CYCS, CD81, ANXA4, RAB21, GOLGA2, ITGB2

Column: 42003_2021_2364_MOESM3_ESM.xlsx-Fig1G-Unnamed_2
Caption: Proteomics and immunopeptidomics raw data have been deposited to ProteomeXchange Consortium via the PRIDE repository7**1**  Supplementary Data 1
Genes (2229): ACSL1, TIPRL, ERH, NXT2, CFL1, PPP4C, HDLBP, RHOA, GATAD2A, APOBEC3B, MRTO4, HSD17B10, ADAMTS5, MRE11, GAPDH, CNP, ENO2, SNRNP200, HNRNPA1, PKM, ATP6V1C1, RAB6A, SNRPD1, NUP58, ATP2C1, SRSF10, PEF1, TALDO1, LSM14A, VPS4B, EIF4A2, PHF5A, IGSF8, PMVK, NOP10, PGAM5, UBE3A, MX1, PSMA7, NMD3, FUBP3, TRIM21, SDF2L1, CD22, EIF5B, UBE2K, GTF3C4, CDK5RAP3, WDR74, CTNND1, RBM15, NDUFA7, GSTP1, HLA-DPB1, FLOT1, PARP1, ARF4, SRGN, NUCLEOLIN, HNRNPDL, CCAR1, THOP1, SNRPB2, RPL10, H2AC21, ATP6V0D1, ASCC3, HLA-DMB, DDX19A, STK26, UBE2V2, SS18, SMARCD2, NUP50, EIF4E2, MICOS13, PGRMC1, MAT2B, CD70, CEBPZ, ANXA1, BYSL, TIMM44, ACAA1, CWC15, SRSF3, DLAT, ITGB7, SAFB, MRPS27, HYPK, ACTC1, GLRX3, PUS1, PLAA, GTF3C3, GET3, TSPAN14, SRPRA, POLR1F, MTHFD1, BCLAF1, TMA16, H3-3A, SUPT6H, DNAJC17, ELOC, LSM12, SRSF7, UBE2D2, HTATIP2, CMC2, RPS26, PDCD10, SNRNP40, TPM3, CNDP2, RRP12, INIP, UBQLN2, NDUFA8, RPL3, DHX9, RPS27A, INTS11, GFM1, TPX2, RPL7, PPM1G, NBN, PPP1R7, CLIC2, DYNC1I2, IRF4, ARHGEF2, NMT1, H2AC14, CDC42, STAG2, HGS, CD80, HMGB1, HLA-C, SREK1, NT5DC1, AGPS, NAA50, NPC2, WARS1, MRFAP1, PARN, EIF2B5, HLA-DQB1, CCAR2, TSNAX, RANBP2, HSP90AB1, TPI1, WDR1, MGLL, CCT8, ALDH1B1, NUP88, EIF3H, SLC25A3, SMARCAD1, AURKB, HSPB1, EIF2AK2, AP2A1, CAPZA2, CHD4, UBR4, DDX56, DMBT1, CIAO1, CAPRIN1, FDPS, UFM1, DNPH1, H2AC6, DIAPH1, SAP30, TUBA1C, PSMC4, IARS1, ADA, RPL4, PRDX5, PCNA, CCDC12, SET, NUP133, P4HB, SNRNP70, RPL17, PSAP, EIF3D, DPP3, CTSZ, PPAT, FUBP1, DBI, RBM10, EXOSC4, DNTTIP2, WRAP53, PLIN2, VAMP8, YWHAQ, TBCA, CSTB, EZH2, TRA2B, GLS, TMED5, PSMD6, PCM1, C1QBP, TOM1, ARPC4, STAU1, CUTA, HNRNPH3, H2BC26, ANKRD44, GCN1, DNAJB11, NFKB2, SUB1, ARHGAP1, TOMM22, POLR1C, PSMD14, TBCB, YWHAG, LSM5, G6PD, SLC12A2, INTS5, C12orf43, RAD23A, MCCC1, NDRG3, COMT, DYNLL1, COX17, RANBP1, LAMP1, RPL37A, NHP2, PPP4R2, QDPR, APOBEC3C, PSIP1, AAAS, PSMD13, LAPTM5, DYNC1H1, SEC23IP, UBE2C, ACOT7, PLGRKT, C19orf25, PGD, NCAPD2, RSF1, AGRN, INTS4, EIF3A, HCLS1, RPA3, EIF4B, MESD, GPKOW, TTLL12, ARID3B, TXNL4A, SRSF4, TJP2, ITPA, HMGCS1, SF3A2, ZC3H18, TM9SF3, BABAM2, RAN, HLA-E, SMC1A, CASP1, FASN, CHMP4B, BAZ1B, INTS9, CLP1, TAP2, COPS6, UBE2M, GLE1, STOML2, EMC2, RAP2C, PPIH, TXNL1, CD86, SNRPD3, PPP4R3A, RBM39, NCAPH, PARP4, RPS28, M6PR, GTF2F2, YWHAE, RARS1, NRCAM, TIA1, RPL24, MCM2, H2AC18, PREP, PUM1, KHDRBS3, ZNF830, RBM4, SRSF2, LRCH3, SAP18, SCAMP3, FLOT2, HMGN2, SDCBP, H1-4, EHMT2, HSP90B1, OPA1, ACO2, SAE1, HYOU1, CD48, PFKM, NUP155, PDLIM1, LARP4, NT5C2, SRPRB, STAT5A, YBX3, RPS7, GM2A, THUMPD1, FKBP15, ATAD2, HVCN1, DCTN1, ACTR3, ALDH1A1, CWC22, RUVBL2, RAB7A, LIG1, DRAP1, TFG, ARF1, NAPA, TOP1, CBR1, DDX41, VDAC1, ALCAM, PRPF38B, LSM8, CASP3, ETFB, DNAJB1, LDHB, RPS29, ITGA4, MYO18A, PSMA1, FRG1, AP3B1, CLIC1, ADH5, TPM4, ZCCHC3, FTSJ3, HLA-B, SULF1, SMARCA2, ZFR, DNAJC3, USP39, CYB5R3, CS, GBE1, CCT5, ERLIN2, CCNK, SCAMP2, MED10, STMN1, NIFK, CAT, SKP1, RPLP1, CSTF2, PDAP1, RBM45, SF3B1, SLC1A5, CDK2, PWP2, PRPF38A, CSTF2T, GDI2, VTI1A, RPS25, BRAT1, RAC2, SF1, IMPDH2, MRPL12, TRIM56, NUP62, DDX24, COX5B, KCNAB2, EIF3M, PNN, TM9SF2, INTS3, EML4, GOT1, HLA-DRA, MAPK1, EHMT1, AP1B1, EIF6, RPS8, RAB11FIP1, NCALD, FLNB, GPS1, RGPD3, SNRPF, ANXA5, NMI, MEN1, TFAP4, STK24, GNPNAT1, PSME2, LUC7L2, LSM6, OXCT1, TSR1, ELAC2, RALY, PRKDC, PARP14, ALYREF, SNX2, ITGB1, SNX1, MAD1L1, SUCLA2, NANS, NUTF2, PRPS2, STXBP2, TCP1, POLR2C, PPID, SRM, DDX23, EXOSC1, RRP1, MYH9, RPS27, HLA-DRB1, NUP153, PA2G4, RFTN1, YARS1, CCT6A, NIBAN1, CETN3, IPO8, METAP1, TXN2, CRNKL1, CORO7, ACTB, PAFAH1B2, SCFD1, DDX21, CDKN2AIP, HAT1, ZC3H14, QRICH1, PPIB, FKBP3, SPTBN1, RPS12, RPS6, KRI1, PIP4K2A, TRAPPC3, DYNLRB1, STAG1, NUP85, RNPS1, TTC1, HSD17B12, F11R, YEATS4, EIF4G2, SERPINH1, LPXN, H1-3, TXLNG, APRT, CMAS, CUL2, CD83, PRDX3, EIF3E, CIAPIN1, RPL26, WDR26, NIP7, PMPCB, RBM5, ARL8B, URB2, HAL, GGH, BMS1, EIF4A1, MDN1, SRPK1, IFI30, PAX5, RNF20, TNPO3, CTSS, CMBL, TRAF1, ANP32E, SRSF1, CCL5, DHX38, RPL23, RACK1, YBX1, H3C1, CRKL, TXNDC5, NAA15, POU2F1, BCL2L1, RBM38, RPL36A, APP, WDR55, ALDH16A1, HK1, ZNF326, IL4I1, BDH1, SSU72, ZC3HC1, HNRNPUL2, RPL35A, ATIC, ACLY, RNH1, LASP1, TRIM28, BPNT2, LGALS1, CHORDC1, HK2, FSCN1, GTF2F1, HDGF, LTA4H, NOP16, CALR, RPL22L1, MRPL46, DDX51, TIMM9, RPRD1B, DCUN1D1, GLG1, NSF, PRPSAP2, DNAJA2, PHGDH, PI4KA, PLEC, CSTF1, MAP4K4, LNPEP, NAT10, AP2A2, INTS10, SUMO1, DIABLO, DSG2, PPWD1, PSMB3, TAPBP, RBM19, MT-CO2, FNBP4, PES1, TOLLIP, RNMT, ZMYND8, RAB14, DMD, ARPC1B, FMNL1, PCYT1A, UBE2N, EMG1, SPTLC1, INTS7, LIG3, UTP6, RPL9, OGT, KPNA2, RBM26, TIMM8B, ATP6V1G1, RPRD2, CIB1, PARK7, PAK1IP1, COMMD3, RRP8, SLC39A10, PSMC2, COPS8, PEBP1, CNBP, ALDH18A1, CAPZB, NOL6, ADSS2, NDUFA5, PGLS, NDUFA2, WBP11, LRRFIP1, MCCC2, PCNP, PSMB8, AARS1, FANCI, CDC42SE2, PTPN6, VDAC3, DHX15, RAB35, SSBP1, CD81, NOB1, ABRACL, GTF2H4, UBE2A, MYO5A, PDIA4, PRPF8, NPEPPS, SPCS3, SORD, TRIM25, PAPSS1, RPS10, GBF1, ENY2, ZC3H15, SMCHD1, ACTR1A, ILF3, GORASP2, DNM2, AHSA1, FKBP2, HDAC1, PLS3, SGTA, IDE, HNRNPAB, CHERP, RPN2, POLR2I, CSE1L, NME2, MVP, PRP4K, RAB8B, LUC7L3, SEC24C, CYFIP2, PUM3, PPP1R12A, ACO1, MED24, PPIE, EZR, ATXN2L, UROD, CWF19L1, PSMD8, PDHB, SURF6, ACAT1, EIF3I, ACOX1, SMARCE1, PURB, DPYSL2, PHPT1, PPP1CA, RAVER1, RNASE4, UMPS, NUP35, MACF1, SOD1, COL6A1, MCM6, LCP1, VIRMA, NCF4, RPL14, RPS3A, PRKCSH, EIF1, SF3B3, CD37, PAK2, EIF4G1, G3BP1, TRA2A, PSMB10, CUL1, TAP1, ASAH1, RPS2, ACADM, PPP6C, HDAC2, SNX5, TXNDC9, PRPF19, HMGB2, NLE1, RASAL3, ANP32A, ARPC5, ORC2, EIF4E, SARNP, NCF2, NUP188, UQCRC1, MCM4, UBE2G2, ISOC1, PTMA, PHAX, B2M, UTP20, LARP1, MAP1S, GCFC2, SHMT2, PLXNB2, NONO, RPP30, EEF1A1, MRPL50, POLDIP3, MSI2, PPP1R10, IMP4, EIF3G, ZNF207, CNPY2, DNAJA1, CHMP4A, UHRF1, HUWE1, MACROH2A1, NDUFA10, KIF5B, UBA6, NCBP1, XPO1, MTA2, TIGAR, MAT2A, NDUFS1, METAP2, HNRNPU, VPS26A, RAE1, BOLA2, PSME1, SMC3, EXOSC8, LYPLA1, POLD2, ACTR2, KPNA3, MRPL49, EIF2A, ANAPC7, ME2, TOP2A, MSH6, FTH1, EIF2S1, JPT1, NAP1L1, RRM2, EEF1E1, FAS, GEMIN5, TIMM13, ATL2, NELFB, COPS3, PPP1R9B, PEA15, INTS14, VPS45, GFUS, RPS5, PALM2AKAP2, GTPBP1, COPS4, CTPS1, LRPPRC, ESD, RPL27, MED23, TCERG1, ATP6V1B2, PRDX1, MAP4, IGF2R, F10, MIOS, HSPA4L, IDH3A, TBC1D15, HSP90AA1, RBMX, TUBB8, ADSL, OSTF1, DPH5, TSPYL1, RPL36AL, LAMTOR3, POLR2D, NRBP1, PGP, ANXA11, NNT, SNAP29, PRPF31, CSTF3, ACIN1, CSNK2B, KIFC1, WAPL, RBBP6, CD59, SMARCA5, RO60, PSMD2, DYNLT1, ACAT2, PPA1, FKBP5, EEF1B2, ALDH2, BTF3, UBXN7, PDCD6IP, MYL6, HSPA1B, WDR11, SFXN1, MMS19, WDR43, RRP15, CSDE1, CIRBP, PSMG1, FCER2, PABPC4, PSMD10, NUP93, XRCC5, COPA, COX4I1, ABCF2, TRIM22, WDR77, DDX46, ENPP4, MSN, LIMA1, SRI, XPO5, DEK, UQCRFS1, MOB1A, SAR1A, RTF1, RPS15, ATP5PF, CELF2, SMC2, NUP205, ARHGDIA, UGGT1, PTGES2, RIOX1, EIF3K, RBM7, FIS1, ZRANB2, HSPBP1, HNRNPD, S100A11, SNRPN, HLA-A, SUCLG2, BAG5, XRCC1, UTP25, TRAP1, GABARAPL2, ISY1, CORO1A, DCAF1, PSMB7, UBE4A, H2AC7, HP1BP3, RTN4, CAPNS1, NACA, LSP1, NDUFS3, CD99, DAP3, STAT3, GTF2I, RAB11B, HNRNPL, LIMD2, INPP5D, FERMT2, CAND1, THOC5, PURA, PHB1, NAP1L4, CENPF, MCTS1, CDC5L, PFDN1, HADH, RING1, SUGP1, EEF1G, COIL, PRDX4, CDC37, KLHL6, NTPCR, LY75, TNPO1, NDUFA6, CTSC, SCARB1, NIT2, NCOA4, MYDGF, ARHGEF7, CPSF6, AKAP8L, PABPC1, IST1, WDR36, DIDO1, WDR5, CBX1, GNB1, CALD1, PDIA6, NOP2, SPTAN1, CWC27, UCHL1, RPL31, H1-10, WASF2, MYO1E, CANX, VPS13C, VPS29, CSRP1, FLNA, TMPO, BOP1, LAMP2, NUDCD1, NOL10, USP3, MRPL17, NOL9, NUP214, RPS24, RBM22, EIF3F, ANP32B, TUBA3E, SUPT16H, ATP5PO, HLA-DQA2, RPS19, POLR2L, DYNC1LI1, SAP30BP, RPF2, STIP1, MZB1, ESYT1, SNW1, TMOD3, MYEF2, TREX1, RPL11, PPA2, PSMD11, OSBPL11, RRAGC, INTS1, ACTN4, EEF1D, RFC2, RAB21, RAB1B, FERMT3, OGDH, WDR18, CNOT9, SLC4A1AP, PAFAH1B3, DDX3Y, VPS13A, KTN1, RNF213, GLO1, PNP, RSRC1, CYB5B, MPHOSPH6, CHCHD2, NSDHL, CDK9, SLC7A5, PRMT1, RPL12, ATRX, NDUFA12, CSNK2A2, ENOPH1, RSL1D1, NUDT21, IFI35, CTH, EIF2S3, DDX5, CCT2, PSAT1, AQR, COMMD8, MRPL10, FH, CPSF1, PSMA4, PCBP1, TBL3, MED17, U2AF2, CDC73, SART3, LAT2, MYCBP, PTBP1, TMED9, MATR3, NPM3, MANF, MAGOHB, GNG5, SFPQ, KARS1, PSMA2, TFCP2, SAFB2, LAS1L, RBM47, DAP, LSR, BANF1, SQSTM1, NUP107, HLA-DRB4, SNU13, RPL10A, RBM14, VDAC2, UBQLN1, ACSL4, NSUN2, NGDN, PFDN5, IWS1, JAK3, LAMTOR1, ERP44, THOC7, EPS15, BAG1, RTCB, HNRNPH2, WDR82, SIN3A, CBFB, CDK12, POLR2A, KIF11, SUMF2, IQGAP1, BIRC5, SEC23A, AIMP1, SRP54, POLR2G, PABPN1, NFKB1, SEH1L, SMNDC1, GLOD4, PPP1R18, RFC4, POLE4, ACBD3, GNA13, TPR, TRIM33, SRP68, CLINT1, CSK, MRPL28, LSM4, LSG1, EWSR1, PPP1CB, SEC23B, USP15, ATP5ME, RAP1B, CLTC, BAIAP2L1, RPL23A, RCL1, TIAL1, HADHA, MFAP1, ELOB, PELP1, NCOA5, EEF2, HNRNPF, COPS7B, VCP, IKZF3, FN1, VRK1, GANAB, PRPF4, RAP2B, H1-5, EED, STK10, CD9, DDX17, OSBPL9, APOL2, DPY30, NUP37, LMAN1, PYCARD, ERAP1, EEA1, DECR1, POLR2E, SF3B4, GLB1, DARS1, LSM3, PDCL3, DKC1, ANXA4, NUDCD2, ANXA7, PSMD1, MLH1, LUC7L, PFAS, GNL3, AHNAK, ITGB2, LSM2, SYNCRIP, UBA5, RPL6, HNRNPC, EIF2B1, CAD, TPD52, RPP14, TRMT112, STRN, ACP1, UGDH, MOB3A, EIF2S2, TRIAP1, PSME3, RBM17, NCAPG, PBDC1, SNRPE, SUPT4H1, LMNA, PYCR2, TPT1, DHX36, RAD50, POLR1G, PSMB4, CAPZA1, UCHL5, BTF3L4, RPN1, USP5, CHD3, ATRIP, PHF14, ASMTL, IPO5, RPA2, CACTIN, BCAT1, UBE2L3, REPS1, NOC2L, GPHN, CORO1C, LDAH, NVL, HINT1, SWAP70, ARCN1, POLR2B, AP2S1, CHAF1B, ZCCHC8, RPS15A, PDLIM5, NME1, EIF1AX, DHX8, PSMA5, NDUFS5, NXF1, PTER, KPNA4, CALU, FKBP8, ADAR, IMP3, SUGT1, LRP1, BRD4, NSMCE3, VIM, CHD5, TOP2B, SRP14, PLRG1, UBR7, SNX6, AKAP8, MS4A1, CIAO2B, ATP6V1D, HSPA5, PSMC1, MCAM, SUMO2, PPP2R2A, RBM27, TP53BP1, DNAJC13, COPS9, ARL1, RBM3, CCDC124, CELF1, CUL3, RNASET2, MTHFD2, COX6A1, RPL36, UPF1, PFKP, RRS1, HNRNPK, EDC4, EHD3, PDCD6, APOBEC3G, HABP2, NUP54, XPNPEP1, NDUFS2, RPS20, RBM25, LRRC47, BANP, PYGL, UQCRC2, MBNL1, DERA, NSUN5, ASS1, STK4, ETV6, RALB, TUBG1, SMU1, KYNU, VCL, ACTR1B, PGM2, IPO7, RTRAF, PYCR1, DBNL, STRAP, BUD31, TPP2, ACTN1, PTGFRN, FABP5, TOMM20, GTF3C2, NAE1, NOMO2, CAB39, INTS13, EHD1, NUDC, GRSF1, ATP5PB, RANGAP1, AP1G1, YIPF4, BRD2, SEC31A, APOC3, H2BC21, RIC8A, ABCF1, IGF2BP1, FUS, TIMM10, SMARCB1, GNAS, USO1, SENP3, RRAS2, CUL4A, NUP43, MDH2, TRMT61A, RBM8A, OXSR1, OAS2, THOC2, COPS5, RPL38, EIF1B, CYCS, RPS16, CD40, PSMB5, EXOSC2, TOE1, PSMC3, TNFAIP8, RAB1A, TOMM70, DNPEP, RUNX3, FAH, SMARCC2, ANAPC4, NPLOC4, MCM7, TXNDC17, ASH2L, DNAJC7, ENTPD1, BAG6, UBE2L6, PACSIN2, EIF4H, DDX50, ZC3HAV1, HDGFL2, DHRS7, PFN1, TONSL, PPP5C, THOC1, EFTUD2, PCBP2, SYMPK, MIF, DDB1, MARCKS, EIF2B2, RPS4X, PSPH, UBAP2, PYGB, RPS23, DCTPP1, PPIG, MCM3, DDX39A, DNM1L, STAM, BLOC1S1, POLD1, BCAS2, TIMM8A, H2AX, RPL28, NIPBL, GNAI3, YTHDF1, RAB10, TOMM34, SF3A3, NOP58, PPIL4, H3C15, RUVBL1, COPB1, AIFM1, RBM12, CKAP5, PLAC8, CHAF1A, CNN3, HEATR1, PRPF40A, ZMYM3, PSMA6, TMOD1, SEC22B, FAM3C, PPP6R3, CTSH, ARGLU1, PFKL, RBBP7, TOX4, TUBA4A, CCDC6, DDT, HNRNPA0, GRB2, ARID1B, RPL29, ATP6V1A, NOC4L, IVL, MRPL44, SERPINB10, ADNP, HNRNPR, ANXA6, SLC4A7, PPP2R1B, NAPG, PPP1CC, TERF2IP, PDCD4, NDUFAB1, RFC3, CTR9, FDXR, CAPN1, NBAS, PBLD, PSMD12, TSLIG3B, CTNNBL1, PSMB9, PSMB6, GALNT2, ILKAP, ORC3, RABGGTA, C3orf38, MAPRE2, TRRAP, GOLGA2, EDC3, RPL30, GMFB, ENO1, NDUFS4, SMARCC1, GOT2, ATP5F1A, NCBP3, AHCY, URB1, CNPY3, AIMP2, CYP51A1, EMC8, CDC40, APEX1, BZW2, OTUD6B, TCEA1, UTP15, NCBP2, ISG15, NSFL1C, RANBP3, SLAMF7, RRM1, GIGYF2, YWHAH, DIS3, ARPC5L, MCMBP, SRP72, EIF2D, LMAN2, U2AF1, DFFA, ZC3H4, NDUFB9, SNRPD2, TWF2, PLEK, PPP2CA, RAP1A, RPL34, PML, NAA10, NOL11, CD74, RBM12B, VASP, ZNF622, JUP, CHCHD3, SPOUT1, NARS1, HMGA1, HP, CTSD, PPIL1, RPLP2, PAFAH1B1, PHB2, EPB41, ATP5F1B, TPD52L2, SDHA, PFDN2, USP10, H1-2, TEX10, XAB2, PSMC6, EXOSC10, GFPT1, THOC3, SMC6, TACC1, SOD2, SDHB, RPL35, ECH1, CCT7, CDK11A, ATP5F1D, UTP3, UFL1, RPP40, DDX1, RRP9, MYH10, TUBB, THOC6, KPNA1, RPL19, CAP1, TXN, PTPN1, GNPDA1, ESF1, TKT, ZW10, EXOSC5, ARPC2, POLR2H, SF3B6, MEAF6, DCTN3, PCF11, ECHS1, XRN1, MARCKSL1, PAXBP1, ELAVL1, PTGES3, ARL6IP5, ARF6, KHSRP, H4C1, AIP, LGMN, MYL12A, FIP1L1, TFRC, ATP2B1, SRSF6, GLYR1, BRIX1, HDAC3, RPL7A, CPSF3, SCFD2, SMS, CBX5, UTP14A, LYAR, MTREX, CD19, FOXK1, SLIRP, TTC4, EDF1, ATP1A1, RP2, RPL18, PLCG2, ATXN10, MYO1G, ARMC1, WDR75, RPL21, SRSF11, CD2BP2, MAP2K1, HNRNPH1, CALCOCO2, GSS, EIF5, DAZAP1, OGN, LIMS1, CNOT1, CMSS1, PRDX6, EXOSC9, TBL1XR1, BAG2, ADK, DDX42, GTF3C5, PRKAR2A, DUT, SERBP1, AK2, PEG10, HSD17B7, RBPJ, LARS1, RCC1, HNRNPM, PLIN3, CLTB, ICAM1, EIF2B3, POLR2J3, AP3D1, RPS14, NFYC, UCHL3, U2SURP, MAK16, IMMT, RAC1, CBX3, LMNB1, ACAD9, UBP1, NAF1, THBS4, XRCC6, COPS2, PSMD7, FXR1, UGP2, SRP9, GATAD2B, SRRT, FANCD2, SF3B2, RPL27A, CCT3, DNAJC8, IDH2, PSMA3, EIF5A, TUFM, CDC27, MTX2, DDX20, PITPNB, PSMD3, HSPA9, CLNS1A, TAF15, API5, NOL7, THRAP3, SRRM2, CD44, WDHD1, EPB41L2, ORC5, EHD4, ARHGDIB, PUF60, TM9SF4, PDS5A, DRG1, PSME3IP1, SNAP23, PRRC1, PPP1R8, DDX6, HNRNPUL1, SPEN, CPNE1, FLII, OLA1, ATP5F1C, DLG1, PDCD5, TSLIG3A, EPRS1, HSD17B4, LRRC59, GSTT1, FEN1, ATP2A2, DCP1A, SART1, CORO1B, RPS18, GRWD1, NUP160, P4HA1, ZWINT, RAB2A, TUT1, RBBP4, SH3BP1, GLUD1, METTL3, NASP, HLA-DPA1, CDK1, YTHDF2, UBA3, PRPF6, NEDD8, RPA1, SF3B5, EXOSC7, GALK1, HSPH1, HSPA4, SP140, RRBP1, RNF40, IGF2BP3, MAGEC1, MOV10, UBR5, COPZ1, RPS21, GAR1, UBXN1, CPOX, H2AZ2, RDX, CPSF7, NOLC1, RPS9, SRRM1, DNAJC9, DHX33, TXLNA, TIMM10B, RFC5, ANXA2, G3BP2, MOB4, SNRPC, TXNRD1, HSPE1, DDX47, PRKCB, UTP18, CD2AP, IDI1, YLPM1, EXOSC6, DOCK8, PDHA1, EIF3C, BID, GRPEL1, KDM1A, LGALS3, LAP3, DNMT1, SYF2, XRN2, GSR, CLIC4, PDIA3, MAPRE1, CLUH, CACYBP, MAN2B1, SCP2, CHRAC1, CLTA, ARPC3, MYBBP1A, CTTN, APEH, AP1M1, SND1, HNRNPA3, DHX16, PSMD9, RPS3, DCAF13, LAMTOR4, SLC25A6, PWP1, GRHPR, RPL8, USP14, CSNK2A1, MPHOSPH10, LDHA, C1QTNF3, RPS13, CNN2, GMPS, YWHAZ, COX5A, PRPS1, ILK, MTHFD1L, VPS35, LACTB, TCOF1, SKIC8, ACTL6A, PTBP3, HADHB, POLR1A, CARS1, SLC25A5, GEMIN4, CCT4, PSMD4, NDUFV2, HMG20A, RAB5C, IFI16, CNOT7, CRYZ, BASP1, ATP5PD, HPRT1, FBL, ERP29, NUDT5, DDX39B, BCCIP, ERO1A, RBM42, KPNB1, IMPA1, AKR1B1, CTBP1, MIX23, EEF1A2, COTL1, ARID1A, FARSA, HARS1, RCN1, CLPB, PSMB2, BTK, ARHGAP17, AP2B1, RPS4Y1, FUT8, ARID3A, LRCH1, GPATCH4, STX7, AK3, UBE2I, PICALM, DOCK2, INTS2, SLC38A2, PRKRA, NUMA1, NUDT16L1, MTAP, RCC2, TFIP11, ATL3, UTP4, CMTR1, ICAM3, AATF, SMC4, ATP6V1E1, STRBP, CYB5A, EIF3J, ADAM10, NRAS, WDR3, PRKAR1A, RPL22, PAICS, IK, DLST, ADRM1, YTHDC1, AKAP17A, MDH1, NCOR1, DDX27, HSPD1, AP2M1, BSG, RPL5, CPSF4, ACAA2, STXBP3, RPL18A, MRPS22, GID8, ARL3, SSRP1, TUBB4B, TAGLN2, NSMCE2, HSPA8, EIF3L, ALDOC, MICAL1, PSMB1, MAD2L1, KAT7, SSR4, RBM6, WTAP, PSMG2, MYO1C, DCTN2, UBAP2L, PAXIP1, ATP5IF1, RINT1, CARM1, LONP1, PPP2R1A, SNRPA1, GART, RPLP0, VBP1, SH3KBP1, CHAMP1, NDUFV1, BLMH, PRDX2, CAMK2D, PLSCR1, ETF1, RPL15, SLC2A1, TARS1, WAS, SERPINI2, RECQL, UBL5, EXOSC3, HCFC1, MYG1, LAMTOR5, LAMTOR2, NUFIP2, UBA1, MSH2, CDV3, BLVRA, PFDN6, EFHD2, FAM50A, OTUB1, GNAI2, TUBA1B, SRSF9, DOCK10, SNRPA, COPB2, ST6GAL1, RIOX2, SUPT5H, HLA-DQA1, WDR33, AGFG1, CPSF2, MAGEA1, UQCRH, DLD, DOCK7, SYAP1, SSB, FKBP4, NUCB1, NDUFS8, LEO1, MCM5, TSN, ALDH9A1, NDUFS6, PGAM1, FKBP1A, ITGAL, COX6B1, PAF1, SON, PFN2, PGK1, PRMT5, TMEM11, MFN1, PRRC2C, YWHAB, HMGN5, SRSF5, KHDRBS1, BST2, TPRKB, RAB3GAP1, TARDBP, CENPV, NOP56, ILF2, VARS1, IKZF2, UBA2, RCOR3, CDC23, AKR7A2, NABP2, AKR1A1, FAM107B, RPSA, TNFAIP3, EIF3B, LSS, IPO4, IDH1, RBBP5, DCPS, SH3BGRL, EPS15L1, COPG1, DBN1, ELMO1, COPE, TUBA1A, ATP1B3, RPS11, IRF2BP2, TIMCC, NAMPT, ATP6V1F, RPS17, KDM2A, CLTCL1, RHOG, MAX, ETFA, ATP6V1H, LSM7, IFIT3, GPI, NPM1, UBTF, RPL13, PSPC1, GSPT1, POLE3, DPF2, TNIP1, SP100, EIF4A3, GNB2, NUP98, ABCE1, POLR1B, RPAP3, TMED10, TLN1, ACTG1, HEXB, SF3A1, FARSB, ALDOA, GNS, ABCF3, CMPK1, USP7, FNBP1, BAX, PRIM2, PPIA, KPNA6, PCMT1, ST13, HNRNPA2B1, PQBP1, MPHOSPH8, LMNB2, ASNS, BZW1, BUB3, CPNE3, FAM114A2, WDR12, STAT1, GPATCH8, S100A12, RRAGA, SLC3A2, SEC13, NKRF, TMSB4X, LYN, LIN7C, RPL13A, PSMD5, HLA-DRB3, UBQLN4, PSMC5, RAD23B, HTATSF1, RPL32, PPP2R5C, RAD21, MTPN
